Gene lists read by software from the paper's tables and supplementary files (Rummagene). Names were converted to human gene symbols, whatever the organism studied; row order is not kept.

Genes (9): CCL5, IL2, IL10, IL17A, IL3, IL5, IL4, IL6, CSF2
Column: pyu090.nxml--Cytokine
Caption: we found that cytokine levels secreted in culture media were similar in all conditions (**Table 2**)  Cytokine QuantificationMeanIL1α-IL1βIL2IL3IL4IL5IL6IL10IL12IL17GMCSFTNFαRANTESIFNγ

Paper: PMC4376545
